Gene lists read by software from the paper's tables and supplementary files (Rummagene). Names were converted to human gene symbols, whatever the organism studied; row order is not kept.

Genes (10): MT-ATP6, MT-CO1, MT-CO2, MT-CO3, MT-CYB, MT-ND2, MT-ND4, MT-ND4L, MT-ND5, MT-ND6
Column: 13071_2023_Article_5958.nxml--Protein-coding_gene
Caption: genotypes. The distribution of point mutations in the African-American genomes was almost identical (Fig. **1**)  Non-synonymous point mutations present in all African-American mitochondrial genomes with respect to the Chinese referenceATP6COX1COX2COX3CYTBND2ND4ND4LND5ND6

Paper: PMC10559519
